Paper: PMC11220722
Gene lists read by software from the paper's tables and supplementary files (Rummagene). Names were converted to human gene symbols, whatever the organism studied; row order is not kept.

Column: v319.xml-TABLE_2-Unnamed_0
Genes (8): VHL, PBRM1, TERT, BAP1, SETD2, KDM5C, MTOR, TP53
